Paper: PMC8301452
Gene lists read by software from the paper's tables and supplementary files (Rummagene). Names were converted to human gene symbols, whatever the organism studied; row order is not kept.

Column: biomedicines-09-00766.nxml--Unnamed_1
Caption: after treatment with CIGB-300, while 16 phosphosites on 14 proteins were identified in OCI-AML3 (**Table 1**)  Summary of the most reliable protein kinase CK2 substrates differentially modulated after treatment of AML cells with CIGB-300Sequence Window (31 Amino Acids)Gene NameABCF1AP3B1BCLAF1C1orf52DDX24DKC1EIF3CEIF4G1FKBP15HIRIP3HMGA1LEMD3LYNM6PRMCM2NAP1L4NCLNUDCPABPC1PAK2PNNPPP1R2SEPTIN2SRSF11ST13STMN1THRAP3TMPOTOP2AXRCC6BRCA1CEP170EIF5BHNRNPCNOP56STT3BTOP2B
Genes (37): EIF5B AP3B1 ST13 EIF3C NUCLEOLIN BCLAF1 LEMD3 TOP2B NOP56 PABPC1 LYN PNN DDX24 STT3B M6PR TMPO PPP1R2 SEPTIN2 NAP1L4 NUDC HIRIP3 XRCC6 HMGA1 THRAP3 SRSF11 TOP2A STMN1 MCM2 EIF4G1 FKBP15 BRCA1 C1orf52 CEP170 HNRNPC DKC1 ABCF1 PAK2
